Paper: PMC8072728
Gene lists read by software from the paper's tables and supplementary files (Rummagene). Names were converted to human gene symbols, whatever the organism studied; row order is not kept.

Column: 13148_2021_1073_MOESM5_ESM.docx-2-Gene_Name
Caption: = 192, 116 BC cases and 76 non-BC controls and 2 (n = 98, **5**)  Additional file 5. Supplementary information
Genes (15): ARL5C FEZF2 HAND2 HOXC6 MARCHF11 NID2 ONECUT2 OSTM1 OTX1 SLC4A10 SLC8A3 TWIST1 ULBP1 VIM WRAP73
